Paper: PMC7560599
Gene lists read by software from the paper's tables and supplementary files (Rummagene). Names were converted to human gene symbols, whatever the organism studied; row order is not kept.

Column: 41408_2020_367_MOESM2_ESM.xlsx-Supp1-Unnamed_2
Caption: 42 CRBN/IMiD genes—genes involved in the CRBN pathway regulation and IMiD response (Supplementary Table **1**)  Supplementary Tables
Genes (40): CAND1, COPS2, COPS3, COPS4, COPS5, COPS6, COPS7A, COPS7B, COPS8, CRBN, CSNK1A1, CUL4A, DDB1, DEPDC5, DTWD1, EIF4A3, GLMN, GSPT1, GZF1, IKZF1, IKZF3, KPNB1, NEDD8, PHF5A, SACK1F, SALL4, SETX, SLU7, UBE2A, UBE2D1, UBE2D3, UBE2G1, UBE2G2, UBE2J2, UBE2M, ZFP91, ZNF653, ZNF692, ZNF827, ZNF98

Column: 41408_2020_367_MOESM2_ESM.xlsx-Supp3-Unnamed_1
Caption: 42 CRBN/IMiD genes—genes involved in the CRBN pathway regulation and IMiD response (Supplementary Table **1**)  Supplementary Tables
Genes (9): CCND1, DIS3, FGFR3, IRF4, KRAS, MAX, NRAS, PRKD2, TP53

Column: 41408_2020_367_MOESM2_ESM.xlsx-Supp4-Unnamed_3
Caption: 42 CRBN/IMiD genes—genes involved in the CRBN pathway regulation and IMiD response (Supplementary Table **1**)  Supplementary Tables
Genes (14): AGA, BCL6, BIRC3, C5orf46, CRIP1, CXCR4, DPP9, FAM81A, FCHO1, FLT3LG, MYO1E, NTM, SERPINA9, TEDC1

Column: 41408_2020_367_MOESM2_ESM.xlsx-Supp7-Supplementary_Table_7_Mutations_in_CRBN_pathway_and_IMiD_response_genes
Caption: 42 CRBN/IMiD genes—genes involved in the CRBN pathway regulation and IMiD response (Supplementary Table **1**)  Supplementary Tables
Genes (8): CAND1, COPS4, DDB1, GPS1, IKZF3, RBX1, SETX, ZNF827

Column: 41408_2020_367_MOESM2_ESM.xlsx-Supp9-Unnamed_3
Caption: 42 CRBN/IMiD genes—genes involved in the CRBN pathway regulation and IMiD response (Supplementary Table **1**)  Supplementary Tables
Genes (15): ALG10B, B3GALNT1, BCL7A, CXCR4, FAM81A, FLT3LG, IL12A, KCTD13, MTFR1L, MYO1E, POLG, RBX1, SCML1, TMSB4X, XBP1
